Paper: PMC13746257
Source: Rummagene, which extracts columns of genes from supplementary tables. Genes are given as human symbols even where the study used another organism, and not in the table's order.

Column: CAM4-15-e72497-s001.docx-1-CD_marker
Genes (7): ADGRG1, CD14, CD34, CD38, FCGR3B, KIT, PTPRC
